Paper: PMC11119469
Gene lists read by software from the paper's tables and supplementary files (Rummagene). Names were converted to human gene symbols, whatever the organism studied; row order is not kept.

Column: cells-13-00875.nxml-Table_1-Gene_Symbol
Genes (8): CCL2, GAPDH, MAP1LC3A, MTOR, SIGMAR1, SIRT1, SIRT5, SIRT6

Column: cells-13-00875.nxml-Table_2-Gene
Genes (13): ALDOA, ANXA1, ARHGDIA, CCT2, CFL1, DDX1, HSPA9, HSPB1, LMNA, PAK1, PRDX2, SEPTIN2, UCHL1

Column: cells-13-00875.nxml-Table_3-Gene
Genes (36): ACTN1, ANXA1, ANXA4, CCT2, CHAT, DDX39A, DPYSL2, EIF3M, ENO1, GARS1, GNB2, HNRNPH3, HNRNPK, HSPA5, HSPA8, HSPD1, MSN, NDUFS3, PDS5B, PHGDH, PPP1R37, PPP2CA, PRDX6, PSMD13, SERPINB4, TPM2, TPM3, TUBB4B, UBTF, UQCRC1, VCP, VIM, YWHAB, YWHAE, YWHAG, YWHAZ

Column: cells-13-00875.nxml-Table_4-Gene
Genes (13): ACLY, ALDOA, APEH, CFL1, DPYSL2, HNRNPK, LMNA, LMNB1, PDS5B, PPP1R37, PRDX6, SDHA, UBC
